Paper: PMC12097030
Source: Rummagene, which extracts columns of genes from supplementary tables. Genes are given as human symbols even where the study used another organism, and not in the table's order.

Column: ADVS-12-2417067-s001.pdf-14-RPL36A
Genes (14): CFL1 TCP1 YTHDF3 YTHDF1 SPP1 YTHDF2 NIPSNAP1 RPLP2 MRPL12 DGCR6L MMP2 TAGLN RPS19BP1 MRPL54
